Source: Rummagene, which extracts columns of genes from supplementary tables. Genes are given as human symbols even where the study used another organism, and not in the table's order.

Genes (11): BBS9, C12orf57, C2, C3, C4A, C5, C6, C7, C9, PLAC8, SUPT20H
Column: 41598_2024_Article_73156.nxml-Table_2-Typology; 41598_2024_Article_73156.nxml-Table_3-Typology

Paper: PMC11445228
